Paper: PMC11753773
Gene lists read by software from the paper's tables and supplementary files (Rummagene). Names were converted to human gene symbols, whatever the organism studied; row order is not kept.

Column: Supplementary_Data4.xlsx-protein-Gene
Genes (15): ACLY, ADSS2, ANPEP, CAMK2D, CFL1, CHMP1B, CKMT1A, GRB2, HACD3, HADH, MAPK1, PSMC5, SLC3A2, SUCLG1, TAP1
